Paper: PMC8957905 (part 3 of 3)
Source: Rummagene, which extracts columns of genes from supplementary tables. Genes are given as human symbols even where the study used another organism, and not in the table's order.

Column: Table1.XLSX-Output-Rat
Caption: Click here for additional data file
Genes (698): AATF, ABCA2, ABCD2, ABCD3, ABCE1, ABCG1, ABHD14B, ABHD4, ACBD5, ACOT9, ACSF2, ACSL4, ACSM5, ACSS1, ACYP2, ADAP1, ADD3, ADI1, ADM, ADSL, AEN, AGAP1, AGFG1, AGL, AGRN, AHCYL2, AIMP1, AIMP2, AKAP12, ALCAM, ALDH16A1, ALDH18A1, ALDH1A2, ALDH6A1, ALG12, ANGPTL4, ANK2, ANKRD49, AP1S1, AP2S1, APBA2, APBB1, APBB2, APC2, APLN, APOE, APPL2, AQP4, ARF1, ARFRP1, ARG1, ARHGAP24, ARHGAP5, ARL11, ARNT2, ASCC2, ASPA, ASPNAT, ASRGL1, ASS1, ASTN1, ATF4, ATL3, ATP11A, ATP1A1, ATP1B2, ATRN, ATRNL1, AUTS2, AXIN2, B3GALNT1, B3GNT2, BACE1, BAG1, BAG3, BAZ1A, BID, BIN1, BIRC2, BMP4, BMPR1A, BRSK1, BTBD2, BTG2, BUD31, C11orf87, C17orf75, C1QL1, C1S, C1orf198, C6orf136, CA14, CACNB2, CALCOCO1, CARHSP1, CARMIL1, CARS1, CAVIN2, CBLB, CCDC92, CCN1, CCNG2, CCNI, CCPG1, CCT5, CCT6A, CD36, CD38, CD63, CDCA3, CDH11, CDKN1B, CDO1, CEBPZ, CELSR2, CFAP20DC, CFAP410, CGNL1, CH25H, CHAC1, CHCHD10, CHID1, CHODL, CITED2, CLASP1, CLIC2, CLIC4, CMBL, CMTM7, CNP, CNTF, CNTN1, COMT, COQ10B, COQ6, CORO1C, CORO6, CREB3, CREBL2, CREG1, CRYAB, CSDC2, CSNK2A2, CST3, CTH, CTNNAL1, CTSF, CYP20A1, CYP26B1, CYP27A1, DCAF13, DDIT4, DDX31, DDX41, DENND2B, DGAT1, DGAT2, DGKA, DHPS, DHTKD1, DIP2A, DKK3, DLGAP1, DNAAF9, DNAJA4, DNAJB14, DNAJC2, DPAGT1, DRAM2, DSCC1, DSTYK, DUSP15, DYNLL2, DYNLRB2, DYNLT1, E2F5, EAF1, EBNA1BP2, ECE1, ECH1, EDNRB, EEF1B2, EEF1E1, EFR3A, EIF1AD, EIF2B1, EIF2B3, EIF3B, EIF3C, EIF3G, EIF4A2, EIF5A, ELOVL2, ENC1, ENPP4, ENTPD5, ENTREP3, ENY2, EPRS1, ERCC1, ERH, ERRFI1, EVC, EVI2A, EXOSC4, EXOSC8, EZH1, FADS1, FAH, FAM171B, FAM174C, FAM53B, FBLN1, FBXO21, FBXO22, FBXO3, FCGR3A, FDX1, FGFR1, FGFR3, FHL3, FIBIN, FKBP1A, FLOT1, FNBP1, FOXN3, FRMD8, FRS3, FRY, FUNDC1, FXYD1, GAA, GAB1, GABARAPL2, GALM, GAP43, GAR1, GART, GAS6, GBE1, GINS4, GJA1, GJC2, GKAP1, GLS, GLUD1, GNL2, GNPNAT1, GPNMB, GPR19, GPR37, GPR37L1, GPR84, GPRASP2, GPX3, GRHPR, GRIN2C, GRK6, GRM1, GSTA3, GSTM5, GTF2A2, GULP1, H2AX, HAPLN2, HAT1, HBB, HCFC2, HCN2, HEY2, HIBADH, HLA-DMA, HLA-DMB, HLA-E, HMOX1, HNRNPA1L2, HOMER3, HOPX, HS2ST1, IARS1, IER5L, IFNGR2, IFT80, IFT81, IPO4, IPO5, ISOC1, ITM2B, ITM2C, IWS1, KARS1, KATNA1, KCNA1, KCNS3, KCTD11, KDELR3, KDM6B, KHDRBS3, KLF15, KLHL23, KLHL24, KLHL27, KLHL7, KLHL8, KRCC1, LDHB, LGI4, LHFPL3, LIMCH1, LINGO1, LIX1, LMAN2, LMCD1, LMO4, LMTK1, LOX, LRIG3, LRRC4B, LRRC59, LRSAM1, LSM5, LSM7, LSM8, LTB, LYRM2, MAGI2, MAGI3, MAGOH, MALL, MAOB, MAP2, MAP7D2, MAPK9, MAPKAPK3, MBOAT2, MCAM, MCRS1, MDC1, ME1, METRNL, MGST2, MINDY2, MLX, MMD2, MMUT, MOBP, MOG, MOGS, MPI, MRPL17, MRPL24, MRTO4, MTCH2, MTMR2, MTX1, MUSTN1, MYRIP, N4BP2L2, NACAD, NACC2, NDP, NDRG1, NDRG2, NDUFAF4, NEBL, NEFL, NEO1, NFIA, NFIX, NGDN, NIP7, NIPSNAP3B, NLK, NMD3, NME3, NME6, NMNAT1, NNAT, NOCT, NOL3, NOLC1, NOP16, NOP2, NOP56, NOPCHAP1, NOS1AP, NPDC1, NPHP1, NPY, NR3C1, NR3C2, NSUN2, NUBP2, NUCKS1, NUDT12, NUDT9, NUP205, NUP35, NUP37, NUP62, NUP85, NXT1, OLFML1, OLFML2A, OMD, OMG, ORAI1, OSTC, P2RY12, PABPC4, PAMR1, PANX1, PAQR4, PAQR6, PBX3, PCBP3, PCDH18, PCDH19, PCGF5, PCYOX1, PCYT2, PDCD11, PDCD4, PDCD6, PDLIM1, PDZRN3, PECR, PELI2, PEX5L, PFKM, PGAM5, PGM5, PGS1, PHGDH, PHLPP1, PHYH, PICALM, PIK3C2B, PIK3IP1, PIM3, PINK1, PIP4K2A, PLCD1, PLCL1, PLEKHA6, PLEKHG3, PLPP1, PLPP3, PM20D2, POLR1E, POLR1F, POLR2D, POLR2F, PPIE, PPIL3, PPM1K, PPP1CA, PPP1R14A, PPP1R15A, PPP1R1A, PPP1R3C, PPP4C, PPP4R2, PPRC1, PPT1, PRDX5, PRICKLE2, PRMT1, PROCR, PROM1, PRPH, PRR13, PRXL2A, PSAT1, PSMA4, PSMA5, PSMB10, PSMB3, PSMB4, PSMC4, PSMD13, PSMD8, PSME4, PSMG2, PSMG4, PSPC1, PSTPIP1, PTDSS2, PTPN2, PTPN4, PTPRD, PTPRS, PTPRZ1, PTRH2, PURG, PXDN, PYGB, PYGM, RAB5IF, RAI1, RAMP1, RAN, RAPGEF3, RAPGEF4, RARRES1, RARS1, RASSF4, RBM5, RBMS3, RCL1, RCN2, REEP1, REV3L, REXO2, RFX4, RHPN2, RIC8A, RIDA, RIOK2, RLBP1, RMND5B, RNF125, RNF128, RNF141, RNF180, RNF181, RNF182, RNLS, RNPS1, RPA3, RPL14, RPL15, RPS15, RPS4Y1, RRAGB, RSRP1, RUVBL2, S1PR1, S1PR5, SALL1, SALL2, SBNO2, SCAMP4, SCG3, SCN4B, SDAD1, SDC3, SEC24A, SEC61G, SECISBP2L, SELENOP, SEMA3C, SERINC5, SERPINE2, SESN1, SETD4, SF3B3, SF3B5, SFPQ, SFXN5, SGCA, SGCB, SIVA1, SLC22A5, SLC25A10, SLC25A39, SLC27A1, SLC31A2, SLC35E3, SLC35E4, SLC38A1, SLC41A2, SLC43A2, SLC4A7, SLC5A11, SLC5A3, SLC5A7, SLC66A3, SLC6A20, SLC6A9, SLC7A7, SLCO1C1, SMAD7, SMARCC2, SNAP25, SNCG, SNRPC, SNRPF, SNRPG, SNU13, SOCS5, SOD3, SP110, SPAG5, SPARC, SPRY2, SPTBN1, SREBF1, SRM, SSPN, SSR2, SSRP1, SSTR1, ST3GAL4, ST3GAL6, ST6GALNAC3, STEAP1, STIM1, STK10, STMN2, STON2, STXBP3, SV2A, SYNCRIP, SYNJ2BP, SYNM, SYPL1, SYT11, TAF10, TAF1D, TAF9, TAGLN2, TAGLN3, TBL3, TCP1, TCP11L2, TES, TEX261, TFRC, TGFB2, TGFB3, THRA, TIFAB, TIMM8A, TIMP4, TLE4, TLR4, TMBIM1, TMEM100, TMEM119, TMEM144, TMEM47, TMEM50B, TMEM97, TMOD2, TMT1A, TNIP2, TNR, TOB1, TOGARAM1, TOM1L2, TP53, TP53BP2, TPD52L1, TPP1, TRA2B, TRH, TRIB1, TRIM27, TRIM59, TRIR, TRMT1, TSHZ1, TSPAN2, TST, TTC13, TTC27, TTC33, TTYH1, TWSG1, TXNDC16, TYW1, UBL7, UCHL3, UTP14A, UTP4, UTRN, VAMP5, VGF, VXN, WASF1, WDR18, WWC2, XTBD1, YARS1, ZBTB20, ZBTB4, ZC3H6, ZDHHC9, ZIC3, ZNF281, ZNF354C, ZNF423, ZNF462, ZNRD2, ZPR1, ZSCAN26, ZYX

Column: Table1.XLSX-Output-Zebrafish
Caption: Click here for additional data file
Genes (302): AANAT, ABHD18, ACADM, ACOT1, ACTC1, ACTR5, ADAM8, ADPRHL1, AGPAT4, AGR2, AK9, ALDOA, ALG1, ALG3, ALKBH5, AMY2A, AMY2B, ANKFY1, APEX1, AQP9, ARIH1, ARK2N, ASCL1, ASZ1, ATP5F1A, B4GALT1, BAIAP2L1, BMAL2, BRD2, BSG, BTC, BTG4, C5orf34, CAPRIN2, CASP2, CAT, CBX2, CCDC146, CCDC24, CCNA1, CCNB1, CDC27, CDC5L, CDH1, CDH2, CENPN, CLDN4, CLDN6, CLEC4E, CRYBB2, CRYGA, CSTF3, CTHRC1, CTRB2, CYB5A, CYP11A1, DAZ2, DCAF10, DCTD, DDX19B, DET1, DLL1, DNAI4, DNMT1, DPYSL5, DRC2, DTL, E2F6, ECD, ECT2, EFNB1, EIF1B, EIF6, EOMES, EPHX1, ERBB2, ETFA, EXOSC6, F8A1, FANCA, FBXL14, FBXO15, FECH, FGB, FGF16, FGFBP3, FGFR4, FGG, FICD, FNBP1L, FOXA2, FOXN4, FURIN, FUT7, GABRA4, GALC, GDF9, GEM, GFER, GINS3, GJA9, GLRX5, GOPC, GPI, GPS2, GSX1, GTF2A1, GTF3C5, GTSF1, H3C1, HAPSTR1, HBE1, HMMR, HOXA11, HOXB13, HOXC13, HPF1, HPRT1, HPX, HSD17B12, HSPD1, HYOU1, IDH3G, IFI44, IFRD2, IFT122, IGF1R, IRF6, IRF7, JMJD6, KATNAL2, KBTBD4, KIF23, KIFC1, KMT5B, KPTN, LAMC2, LFNG, LIMK2, LLGL1, LONP2, LPIN1, LRRC42, LYPLA1, MAD1L1, MAPK3, MB, MCEE, MCOLN2, MCOLN3, MDK, MED26, MEIG1, MELK, METTL8, MIER3, MIS12, MKRN2, MOS, MOV10L1, MPP1, MRPL3, MUS81, MX1, MX2, MYBPC1, MYC, MYL7, MYOG, NCBP3, NCF4, NEK2, NEUROD4, NKX2-3, NME4, NMRK2, NONO, NPLOC4, NR4A3, NUMBL, NUP155, NUP50, NUP58, OCIAD2, ODAD4, OLIG3, OVCH1, P2RX4, PAICS, PAQR5, PARS2, PAX6, PCGF1, PDCD7, PDE6H, PDP2, PER3, PEX12, PGLYRP2, PHEX, PHF23, PHF5A, PIH1D2, PIWIL1, PLK1, POLA2, POLD1, POLM, PON2, PPIH, PPP1R3B, PPP1R7, PPP2R2A, PRICKLE1, PRPF31, PRSS27, PRTFDC1, PSME3, PTPN6, PTRH1, PUS7L, RBM7, RCC1, RFC5, RHOG, RIPK2, RIPOR3, RMC1, RMI1, RMP64, RPA2, RPP14, RPS24, RRS1, RTF1, SAP18, SART3, SASS6, SH3BGRL, SLBP, SLC16A3, SLC16A9, SLC25A51, SLC35B1, SLC35E1, SLC6A4, SMARCAD1, SNRPA, SNRPB2, SNRPD3, SOX14, SOX2, SPACA9, SPAG6, SPATA4, SPINT1, SPOUT1, SPTAN1, SRPK1, STAM, STK39, SUPT16H, SURF2, TAC1, TAF1A, TAF5L, TBP, TBPL2, TEKT2, TF, TGDS, THOC3, THOP1, TIMM9, TM2D1, TM9SF1, TM9SF3, TM9SF4, TMEM38A, TNPO2, TRABD, TRAIP, TRAM2, TRMO, TSPAN6, TYMS, UBA3, UBA52, UBE2W, UCHL1, UTP11, VAX1, VCP, XRCC3, XRN2, YIPF7, YPEL4, YWHAQ, ZCCHC8, ZDHHC24, ZNF598, ZNF729

Column: Table1.XLSX-Output-Lamprey
Caption: Click here for additional data file
Genes (880): A3GALT2, ABCA13, ABCB6, ABCF2, ABCF3, ACAN, ACKR3, ACTL6A, ACTR3, ACVR1, ADAMTS12, ADAMTS15, ADAMTS17, ADAMTS19, ADAMTS2, ADAR, ADGRA3, ADGRF1, ADGRF5, ADORA2A, ADRA2A, ADRB1, AKNA, ALOX5, AMT, AMZ2, ANGPT1, ANGPT2, ANKEF1, ANKRD34C, ANO1, ANO5, ANO8, ANPEP, APH1B, APOB, APOL3, APOLD1, ARAP2, ARHGEF19, ARHGEF3, ARID1B, ARPC4, ARSI, ASB2, ASB7, ASH1L, ASL, ASTL, ATP12A, ATP5PF, ATP6V0A1, ATP6V1G1, ATP8B3, AXIN1, AZIN2, B3GALT2, B3GAT2, B3GAT3, B3GNT3, B4GALNT1, BAG2, BCAM, BCLAF1, BCO2, BDH1, BDNF, BEGAIN, BICD2, BMP2, BPGM, BRINP3, BTBD6, BTN3A3, C11orf65, C18orf54, C1QBP, C1QTNF5, C1QTNF7, C1QTNF9, CALB2, CALD1, CALR, CASR, CAV3, CCDC102A, CCDC137, CCDC138, CCDC154, CCDC81, CCDC88A, CCN1, CCNE1, CCNO, CD109, CD22, CD27, CD40, CDCA7, CDCP1, CDH15, CDK2AP1, CDK9, CEBPA, CELA2B, CENPE, CEP112, CFAP52, CFAP95, CFB, CHAD, CHDH, CHRDL2, CHST4, CHST8, CHST9, CIMIP2B, CLDN17, CLEC18A, CLIC5, CLIC6, CLPP, CLTC, CMIP, CNGB1, CNOT10, CNTFR, CNTN2, CNTNAP5, COL10A1, COL11A1, COL18A1, COL22A1, COL28A1, COL9A3, CORIN, COX17, CPB2, CPQ, CPSF2, CPXM2, CRB2, CRHR2, CRIM1, CRISPLD2, CRLF1, CROCC, CSNK2A1, CTNNB1, CTRB1, CTSL, CUBN, CXCL12, CXCL8, CXCR4, CYB5D1, CYC1, CYCS, CYP17A1, CYP1A1, CYP2J2, CYP4B1, CYP7A1, CYP7B1, CYP8B1, CYSLTR2, DAB2IP, DALRD3, DAPP1, DCK, DCST1, DDX24, DDX55, DDX56, DEAF1, DENR, DHX33, DISP1, DISP3, DLX5, DMBT1, DMXL1, DNAH10, DNAH12, DNAH3, DNAH7, DNASE1L3, DNMT3A, DOCK9, DOK1, DOK7, DPCD, DPH5, DPP3, DR1, DRG2, DSE, DST, DTHD1, DUS2, DYNC2H1, DYRK2, DYRK4, DYSF, E2F7, EBI3, EBPL, EDN2, EEA1, EEF1AKMT2, EEF1AKMT4-ECE2, EEPD1, EFCC1, EFHB, EFL1, EHD3, EIF2B4, EIF2D, EIF3L, EIF4E, EML5, ENDOD1, ENPP3, ENPP7, EPAS1, EPC1, EPN2, EPRS1, EPSTI1, ERCC6L, ERG28, ERICH1, ERLIN2, ESRP2, ETFRF1, ETV7, EXD1, EXO1, EXOSC1, EXOSC10, EXT2, EYS, F2, F2R, F2RL1, F5, F7, FABP1, FAM171A1, FAM53A, FANK1, FARP1, FAS, FAT4, FAU, FBXO33, FBXO4, FCGBP, FGD3, FGD5, FGF3, FGF5, FGL1, FHL2, FHOD3, FILIP1, FKBP4, FLAD1, FLG2, FLRT3, FLVCR1, FMN2, FMNL1, FMNL2, FMO5, FN3K, FOXF1, FOXF2, FOXG1, FOXI1, FOXJ1, FREM2, FST, FTH1, FZD3, G6PC2, GAL3ST1, GALK2, GALNT18, GALNT3, GALNT5, GALT, GARS1, GATD1, GBP1, GBP2, GBP5, GBP6, GCM2, GCN1, GCNA, GCNT1, GDF1, GJA3, GJD3, GLE1, GLP1R, GNMT, GP2, GPR119, GPR143, GPR149, GPR18, GPSM2, GRB10, GSTA1, GSTCD, GTF3A, GUCY1A2, H1-0, H1-5, H2AX, HDC, HEATR1, HELZ2, HEPH, HMCN1, HNRNPL, HOOK3, HRG, HRNR, HS3ST3A1, HS6ST1, HSPA14, HTR4, IARS1, IFI27L1, IFT25, IGDCC3, IGFBP3, IGSF10, IGSF9B, IKBKB, IL6, ILF3, IMPDH1, INHBB, INTS15, IPO7, IRX5, ISG15, ITPKB, ITPRIP, IVL, JAG2, KANK1, KAT7, KCNJ1, KCNK16, KCNMB3, KDM3B, KIF18A, KIF26B, KIT, KLB, KLC4, KLF1, KLHDC8B, KLHL14, KNTC1, KRT18, KRT8, KRT9, KRTAP10-12, KRTAP10-6, KRTAP4-2, KRTAP4-3, KRTAP5-4, KRTAP9-1, KY, KYNU, LAMA1, LAMA4, LAMA5, LARS1, LECT2, LGALS12, LGALS9B, LHX1, LIFR, LMBR1L, LONP1, LOXHD1, LRAT, LRP2, LRP8, LRRC17, LRRC24, LRRN1, LRRN4, LRTM2, LSR, LTBP2, LTBP4, LTC4S, LTF, LTN1, LYPD6, LZTS2, MAB21L2, MACF1, MAGED1, MALSU1, MAMDC2, MARVELD3, MASP1, MASP2, MATN1, MC3R, MC4R, MC5R, MCHR1, MCMDC2, MDN1, MED15, MED9, MEGF6, METTL6, MFSD6L, MGAT4C, MGME1, MMEL1, MMP10, MMP13, MMP15, MMP17, MOB1B, MOB2, MORN5, MOSMO, MOV10, MOXD1, MPDU1, MPZL3, MRPL11, MRPL13, MRPL50, MSGN1, MSMB, MSS51, MUC1, MUC13, MUC21, MUC3A, MUC4, MUC5AC, MUC5B, MYBBP1A, MYG1, MYH10, MYH11, MYH2, MYH3, MYH4, MYH7, MYL12A, MYL12B, MYO10, MYO16, MYO1D, MYO3B, MYOF, MYPN, NAA38, NAALADL1, NANOS1, NAPA, NAT10, NAT16, NCOA5, NDC80, NECTIN1, NECTIN3, NEK8, NETO1, NEURL3, NGEF, NIFK, NKD2, NLRP12, NLRP2, NLRP3, NOL10, NOL11, NOM1, NPAS3, NPHP4, NR1H4, NRF1, NRXN3, NTF3, NTNG2, NUBP1, NUCLEOLIN, NUF2, NUP107, NXF1, NXPE3, NXPE4, OAZ1, OBSCN, ODAD2, OGFOD1, OIT3, OLFM4, OPRPN, OR10G9, OR1J4, OR1M1, OR2AG1, OR2AT4, OR2M3, OR51E1, OR52D1, OR5AC2, OR5AN1, OTOA, OTOL1, OXCT1, P2RY1, P2RY4, PADI1, PADI3, PADI4, PAK5, PAPLN, PARG, PARP15, PARVG, PCDHB13, PCSK5, PCSK7, PDAP1, PDGFC, PDIA5, PDS5A, PHLDA3, PHRF1, PHYHD1, PIEZO2, PIF1, PIGK, PIGU, PIK3CG, PIK3R6, PINX1, PKD1, PKD1L1, PKD1L2, PKD1L3, PKD2, PKHD1L1, PLA1A, PLA2G4F, PLCG1, PLEKHG1, PLG, PLK2, PLS3, PLXNA2, PM20D1, POFUT3, POGLUT2, POLR2A, POLR3B, POMC, POMK, POR, POSTN, POU6F2, PPFIA2, PPP1R42, PPP2R5D, PPP3R1, PPT2, PRDM13, PRDM7, PRDM8, PRIM2, PRKCQ, PRKD1, PRNP, PROZ, PRR29, PRSS1, PRSS16, PRSS3, PSD, PSMD12, PTDSS1, PTGER4, PTGES3, PTGIR, PTPN13, PTPRK, PWP1, PWP2, QRICH2, RANGAP1, RAP1A, RASEF, RASL11B, RASSF10, RBBP4, RBCK1, RBM12B, RBM25, RBM46, REL, RFT1, RGN, RGP1, RGS3, RGS9, RHBDL2, RHOB, RIN2, RIOX2, RMP64, RNF135, RNF17, RNF213, RNF220, ROBO3, ROPN1L, RPL28, RPL5, RPN1, RPS12, RPS20, RPS3A, RPTN, RRBP1, RRP12, RRP7A, RRP9, RSL1D1, RSPRY1, RUNX1, RUVBL1, RXFP4, SACK1D, SACK1H, SAMD1, SARDH, SASH1, SCAPER, SCN3B, SDC2, SDR39U1, SDS, SEC22B, SEC23A, SEC23B, SELENOP, SENP8, SESTD1, SF3A3, SF3B4, SH3RF1, SHH, SHISA2, SHISA4, SI, SIAE, SIDT2, SIGLEC5, SLA2, SLC11A2, SLC12A2, SLC15A4, SLC17A5, SLC19A3, SLC1A4, SLC1A5, SLC22A3, SLC22A6, SLC25A25, SLC28A3, SLC29A1, SLC2A11, SLC2A9, SLC34A1, SLC38A2, SLC44A4, SLC47A2, SLC49A4, SLC4A11, SLC4A2, SLC5A1, SLC5A8, SLC5A9, SLC66A1, SLC6A12, SLC6A14, SLC7A9, SLF1, SLX9, SMARCA5, SMARCAL1, SMARCE1, SMU1, SMYD1, SMYD2, SMYD4, SNRNP70, SNTB1, SPATA21, SPATS2, SPC25, SPNS1, SPOP, SPRED2, SQOR, SRA1, SRFBP1, SRMS, SRP19, SSTR5, ST3GAL2, STAT4, STIP1, STK17A, STOML2, STOX1, STUM, STX17, STYX, SULT2B1, SUMF2, SV2C, SVEP1, SYNE1, SYNPO2, SYT12, TAAR1, TAAR9, TANGO6, TBC1D5, TBCK, TCOF1, TEC, TEP1, TERT, TESK2, TEX10, TFB2M, TFCP2, TG, THSD4, THUMPD3, TIE1, TIMCC, TIMM10, TIMM50, TLNRD1, TMC7, TMCO6, TMED10, TMED2, TMEM147, TMEM181, TMEM203, TMEM244, TMEM33, TMEM68, TMEM72, TMPRSS11A, TMPRSS15, TMPRSS9, TNFRSF17, TNFRSF21, TNNI1, TNPO3, TOMM40, TOMM5, TONSL, TOP1, TOP2B, TP53RK, TPM1, TPM4, TPO, TPSAB1, TPSB2, TRAK1, TRAPPC9, TRIB3, TRIM14, TRIM16, TRIM47, TRIM54, TRIM65, TRIM7, TRIM8, TRIT1, TRMT6, TRMT61B, TRNT1, TRPC4, TRPM5, TRPT1, TRPV5, TSPAN13, TSPAN15, TSPAN3, TSR1, TTC28, TTLL4, TTN, TTYH2, TUFM, TXK, TYMP, TYRO3, U2AF2, UBA1, UBE2C, UBE2D2, UIMC1, UMOD, UPF1, URGCP, URM1, USH2A, USO1, USP36, USP4, UTP15, UTP20, VAV2, VAV3, VKORC1L1, VMP1, VWDE, VWF, WASL, WDR12, WDR3, WDR43, WDR55, WDR76, WDR89, WDR93, WFIKKN2, WIPF2, WNT10A, XPOT, ZAN, ZBED1, ZBTB35, ZBTB39, ZBTB42, ZC3H13, ZCCHC3, ZFAND2B, ZFAT, ZMYM1, ZNF16, ZNF217, ZNF219, ZNF22, ZNF283, ZNF385B, ZNF676, ZNF710, ZNF775, ZNFX1, ZP2, ZP4

Column: Table1.XLSX-Output-Mouse_Zebrafish
Caption: Click here for additional data file
Genes (53): ANXA4, ATG4C, ATP2A2, BLNK, CAP1, CASP7, CCNH, CDC20, CDK7, CNOT6, CRHBP, DDX39A, ELAC1, ELAVL4, FBXO5, FEN1, FKBP9, FZD2, GMNN, GUCY1A1, HABP4, HNMT, HSD3B7, IDH3A, LGALS1, LGALS9, LMAN1, MDH1, NRARP, NRP2, OSBPL6, PDIA6, PDLIM4, PLEK, PRRG1, RACGAP1, RRM1, RRM2, RSAD2, SCARB1, SDCBP, SHCBP1, SMC2, SMC4, SNUPN, SOX11, SOX4, ST6GAL1, TACC3, TUBA4A, UBE2H, UBL4A, XAF1

Column: Table1.XLSX-Output-Mouse_Rat_Zebrafish
Caption: Click here for additional data file
Genes (21): ANXA2, ARPC5, ATP1B1, BCAN, CD53, CENPK, DCUN1D5, ENTPD3, F3, MANBA, MCM4, NAP1L1, NET1, PCNA, RAP1B, SCAMP2, STAT3, TRIP13, TUBB, USP1, VIM

Column: Table1.XLSX-Output-Rat_Zebrafish
Caption: Click here for additional data file
Genes (24): ADA, AHCY, ASNS, ATIC, BCS1L, CAD, DCTPP1, DDX27, G3BP1, HEY1, IMPDH2, KIF11, MGLL, MLC1, MRPS18B, NUTF2, PA2G4, PELO, POLD2, PTN, RAD18, SMN1, SYT4, THOC6

Column: Table1.XLSX-Output-Rat_Lamprey
Caption: Click here for additional data file
Genes (77): ADRB2, AKAP6, ARF4, BAALC, BHLHE40, BHLHE41, BOP1, BUB3, C3, CCT3, CD82, CDC42EP4, COL1A1, CSF3R, DDX49, DDX54, DENND5A, DNAL1, DPH3, EIF2S1, EIF2S2, EIF3D, ESF1, EXT1, FBLN2, FERMT2, FLNC, FN3KRP, FTSJ3, GABBR1, GAS2, GNL3, GPR146, GRB14, HEBP1, IGFBP5, LTV1, LYAR, LYVE1, MAL, MDM2, MGAT2, MPHOSPH10, MPZL2, MRPL12, MYD88, NEFM, NOC2L, NOP58, NPM1, NUP88, PFKFB3, PHB2, PNO1, PSMB2, PTGS2, RASGRP3, RHOQ, ROBO2, RPL18A, SAMD9, SEC13, SHANK2, SLC23A2, SLC3A1, SNN, SNRPB, SORT1, STEAP4, TEX2, TFPI2, TIMM13, TRMT61A, TTPAL, WDR36, WDR74, XDH

Column: Table1.XLSX-Output-Mouse_Lamprey
Caption: Click here for additional data file
Genes (144): ABCC4, ACER2, ADAM10, ADAMTS9, AMPD3, ANKRD6, ANO4, ARAP3, ARHGEF7, B3GAT1, BICC1, C3AR1, CA13, CACNA2D3, CAMK1G, CASK, CASP3, CDH8, CDK2, CENPL, CMPK2, CNTN4, CNTN6, COL12A1, COL14A1, COL16A1, COL5A1, CPT1A, CSF1R, CTSA, CTSZ, CYSLTR1, DCTN4, DDOST, DHFR, DIS3, DNAJC21, DPP6, DTX3L, ECE2, EFNB3, EIF4E2, EPS8, ETNK1, FABP3, FAM110B, FOSL2, GBP4, GLO1, GLRA2, GLS2, GOLT1B, GPC5, GRM7, GTF2F2, HHIP, HOMER2, HSPA5, HTRA3, IMPACT, INHBA, ITGA8, JAKMIP1, KAZALD1, KBTBD8, KCNH8, LDLR, LIMD2, LMO2, LOXL3, LRRC3B, LTBP1, MAFB, MAL2, MAN2B1, MAP3K9, MCM6, MECP2, MKX, MYLK, MYO1C, NCAPH, NEFH, NEUROD1, NFKBIE, NMI, NOTCH1, NOTCH2, NPY5R, PAPOLA, PARP12, PARP14, PGD, PIPOX, PKD2L1, PLBD1, PLCG2, PLIN2, PPARGC1A, PRC1, PRG4, PTGER2, PTPN1, PTPRB, PTTG1IP, RAB5C, RAC1, RALYL, RBM12, RHBDF1, RNH1, RPL32, RPS27L, SAMD9L, SCPEP1, SEMA3D, SLC1A2, SLC27A2, SLC40A1, SLC6A11, SORL1, SPEG, ST6GAL2, STK38L, STOM, STRBP, SUSD4, SYT13, TIMP3, TLR2, TMED7, TMEM120A, TMEM151B, TNC, TRIM25, USP15, USP24, UTP18, VWC2L, WDR26, WDR46, WDR7, XPNPEP1, ZSWIM5

Column: Table1.XLSX-Output-Mouse_Zebrafish_Lamprey
Caption: Click here for additional data file
Genes (8): GRN, HM13, LPL, MCM2, MCM5, MMP14, RUNX2, SEH1L

Column: Table1.XLSX-Output-Mouse_Rat_Lamprey
Caption: Click here for additional data file
Genes (45): ABCG2, ABHD3, ACTN1, ANO6, ANXA7, ARF6, C1QC, CCDC80, CCT4, CIB2, COL1A2, CREM, DNAJB11, EGR1, FOS, HAPLN4, IL17RA, IQGAP1, ITGB1, KCNAB1, KPNB1, LAMB2, LDB2, LMNB1, LYN, MBD2, MYH9, NAV2, NCDN, NIPA2, NME2, NTM, PCDH7, PTPRC, RHOA, SEMA5A, SLC30A7, SLCO3A1, SOAT1, SURF4, TGFBI, TGM2, THBS2, TIMP2, WDR77
